Paper: PMC9029146
Gene lists read by software from the paper's tables and supplementary files (Rummagene). Names were converted to human gene symbols, whatever the organism studied; row order is not kept.

Column: insects-13-00387.nxml--DE
Caption: locomotion (thymosin beta 4 X-linked), stress response (Hsp70Ba), translation regulation (PKM), and reproduction (MARF1) (**Table 3**)  DEGs in blood fed and starved tropical bed bugsUpregulated in blood-fed and downregulated in starved bed bugsHBBOacylEEF1A1RAB37DAN4MigaEHD3GOLGA6L1MFSD14AFTH1FTLHsp70BaPKMMARF1Upregulated in starved and downregulated in blood fed bed bugsPCP36FBXL16CYPPRG4ALPK1ABCCGMPRTER94SBK1SNRNP70Twk-18FGFR3PYRE-F
Genes (19): FTH1, HBB, PKM, ALPK1, GMPR, FBXL16, SLC71A1, ABCC1, FGFR3, RAB37, FTL, PPIG, EHD3, SBK1, GOLGA6L1, EEF1A1, PRG4, MARF1, SNRNP70
